Source: Rummagene, which extracts columns of genes from supplementary tables. Genes are given as human symbols even where the study used another organism, and not in the table's order.

Genes (7): C2 C3 C4A C5 C6 C7 C9
Column: fpsyg-15-1472766.nxml-Table_1-Code

Paper: PMC11632308
